Paper: PMC7204122
Source: Rummagene, which extracts columns of genes from supplementary tables. Genes are given as human symbols even where the study used another organism, and not in the table's order.

Column: 4623107.f1.docx-0-Symbol
Caption: Supplementary Table 1: top 25 up- and downregulated genes induced by IL6 knockdown in human endothelial cells. Supplementary Table 2: top 25 up- and downregulated genes induced by IL6 knockdown in the presence of soluble IL6 receptor α in human endothelial cells. Supplementary Table 3: differentially regulated genes induced by soluble IL6 receptor α in human endothelial cells. Supplementary Table 4: knockdown of IL6 in human endothelial cells results in changes in gene expression of proteins known to be involved in IL6-mediated signaling. Supplementary Table 5: canonical pathways enriched as a consequence of IL6 knockdown in human endothelial cells. Supplementary Table 6: diseases and biofunctions enriched as a consequence of IL6 knockdown in human endothelial cells. Supplementary Table 7: novel IL6 regulated genes in human endothelial cells  Click here for additional data file
Genes (49): ACKR4, CORIN, SMIM10, GSDMC, DACT1, CHRNA1, RINL, RAB3A, GCH1, LGALS3BP, IL1A, STMN3, TMEM87B, ADGRA2, PRRX1, FST, MCM10, ESCO2, TMEM236, PLEKHA1, RAB27B, FAM111B, IDI1, ANKRD46, SLC44A4, NEGR1, NLRC3, ZNF365, FER1L6, KCNN2, ABCC3, DEPDC1B, PTPN7, P4HA3, NEK7, PI16, FSTL5, PDZD2, DENND2B, NUDCD2, TGFB2, E2F2, CXCL6, LBH, SLC7A14, CABP4, TGFBR1, MEDAG, SKP2

Column: 4623107.f1.docx-1-Symbol
Genes (48): P4HA3, SMIM10, CABP4, KCNN2, ASXL3, FST, CASP12, NUDCD2, SKP2, TMEM236, NLRC3, LBH, TXNIP, GUCY1A2, APOL4, COL12A1, IDI1, TGFB2, ACKR4, GCH1, ANKRD46, EGR1, TMEM87B, RAB27B, STMN3, SLC7A14, CHRNA1, IL1A, MEDAG, CXCL6, ABCC3, RINL, SELL, ZNF365, KIF19, PLEKHA1, PTPN7, NAALADL1, NEGR1, DUSP8, CHSY3, TGFBR1, SLCO4A1, NEK7, CORIN, FAM111B, FER1L6, E2F2

Column: 4623107.f1.docx-2-Symbol
Genes (57): IL6, SELP, TNR, TRPC4, CFI, KIF19, TNIP3, CEBPD, TTC39A, FLRT3, ACP5, POSTN, JAK3, ANKRD55, C1R, SEMA7A, CXCL3, SULF1, GLT8D2, MGP, PCDH7, ANKRD29, SELL, FAM167B, CLIC2, CCL23, EPHA5, APCDD1L, IFI44L, SLC30A3, AQP3, MYEOV, HSD17B2, IGFBP1, ZNF385D, OSMR, CXCL2, HGF, IL33, DNAH8, CCL2, IL1R1, IFITM1, MMP10, SOCS3, SLCO2A1, ALDH1A1, FAP, CCL14, LYRM1, TNFSF10, MX1, SELE, RAB3C, WNT9A, CORIN, RHOU

Column: 4623107.f1.docx-3-Supplementary_Table_4_Knockdown_of_IL6_in_human_endothelial_cells_results_in_changes_in_gene_expression_of_proteins_known_to_be_involved_in_IL6_mediated_signaling
Genes (7): JAK2, IL6, STAT3, JAK1, IL6ST, IL6R, SOCS3

Column: 4623107.f1.docx-6-AATBC
Genes (60): ABHD17C, ANK3, ANGPTL2, ANKFY1, ACAP3, ADCY4, ANKRD52, AMD1, ANKRD55, ADIRF, ANKRD46, ANKH, ADAM9, AGPAT4, ADAMTS3, ABHD3, ADGRA2, AGO4, ADAMTS12, ADSS1, ABCC3, ADAMTS18, AKIRIN1, ABHD13, ALPK1, ADAMTS10, ABHD14B, ACLY, ALG9, ADAM12, ABAT, ABCA7, ABCA4, ALG10, ABCA2, ADAM22, ANKRD36C, ADGRF5, ADRA1D, ALDH6A1, AMPH, ANKRD18A, AMIGO1, ABHD5, ACE, ADAM32, ADAMTS4, ADAMTS7, ACBD7, ABI3BP, AIFM2, ADPRH, ADAMTSL4, ACSM3, AMMECR1, ANKRD18B, ACKR4, ABHD8, ACRBP, ALCAM

Column: 4623107.f1.docx-6-ANO2
Genes (59): APCDD1, BBX, AOC2, BPNT1, ARHGEF39, ARRDC4, BMPR1B, BAIAP2L1, ATG4D, ARL5A, B3GNT5, APOBEC3B, ARFGEF3, ATL1, ODAD2, ANO8, AREL1, APLNR, ARHGEF17, AP1G2, BNC2, ANO4, ATAD5, AVL9, ARHGAP21, APLP1, ATP13A2, BRI3BP, ASXL3, ASF1B, BLVRB, BEST3, ARL13B, AOX1, APBA1, B3GNT7, AVIL, DCPH1, ARID5A, ARSB, BMP2K, ATP11A, B3GNT9, ATP6AP2, ATP13A3, ATP6V1G1, ARHGAP45, ANTXR1, ATP6AP1, B4GALT4, AP4S1, ASCC3, ATP7B, ATP6V0E2, ANO7, BEX5, BCCIP, AUNIP, BCHE

Column: 4623107.f1.docx-6-BRMS1L
Genes (56): AJM1, C5orf34, CACNA2D1, CAMSAP2, CASK, CAPS, CCDC149, C3orf70, CCDC136, BTN2A1, HROB, C2CD5, CA8, C12orf75, FIRRM, ARMH4, CCDC152, CASP12, C17orf75, CCDC138, C14orf119, CCDC150, DIPK2A, CADM3, CABP4, CACUL1, RUSF1, C18orf54, PIERCE1, C5orf63, CCBE1, C1RL, CAND2, SPRING1, C4orf46, NICOL1, C5orf24, CBR4, C12orf76, CFAP418, TCIM, MTRFR, MACIR, CACNG6, CCDC125, CALM1, ZFTA, CAMK1, BMERB1, C22orf39, C21orf58, CARNMT1, C1orf226, CCDC14, CFAP410, GOLM2

Column: 4623107.f1.docx-6-CCDC163
Genes (59): CENPH, CCDC190, CCDC77, CDK5RAP2, CEP57, CDC42EP5, CENPI, CCDC68, CD2AP, CENPW, CDCA3, CDH13, CDC42SE2, CCM2L, CCDC191, CCDC18, CCDC57, CDKAL1, CFAP45, CEP295, CD9, CDKL5, CERCAM, CCDC88B, CCDC74A, CD99, CCDC188, XTBD1, CD302, CENPV, CDCA7, CERK, CD34, CEP19, CGREF1, CDH12, CENPO, MIX23, CHAF1B, CEP152, CPAP, CEP83, CFAP44, CCDC80, CCNB3, IHO1, CCL23, CHAC2, CCDC34, CFAP46, CCL28, CENPP, CEP63, CEP128, CCNF, CCNL2, CEP135, CEP120, CD109

Column: 4623107.f1.docx-6-CHAMP1
Genes (57): COL12A1, CRLF3, COX15, DCK, CST1, CTSZ, CREG1, CYB5R4, CHSY3, CLMP, COQ6, CSGALNACT1, DAW1, CPA4, COX7A1, CTHRC1, DACT1, CHST1, CTDP1, CPNE5, COLGALT1, COLEC12, CNPY4, COL25A1, CHSY1, CNOT6, CLSPN, CTXN1, CTDSP2, COL4A2, CREB5, CYP2U1, CLDN12, CPEB2, CLIP1, CYP2S1, CKAP2L, COL6A1, CTTNBP2NL, CRISPLD1, CLIC4, CLPB, CORIN, CPNE7, CLDN14, CHST11, CYB561, COL6A2, CWC22, DCHS1, CLSTN3, CREB3L1, CYTL1, CRTAC1, CLSTN1, CXADR, CHST14

Column: 4623107.f1.docx-6-DCLRE1A
Genes (57): DNAJC12, ERV3-1, DERA, DDX24, DDIAS, E2F5, EGFLAM, ECHDC2, DSEL, ECE1, ENTPD7, EFR3A, EMILIN2, DCLRE1B, DNM3, EIF4E2, DNAJB4, DDR2, DOK3, DSCC1, EOGT, DERL3, DNAJC22, EPSTI1, DDAH1, DNAH8, DNA2, ESCO2, ENDOD1, EMCN, EGFL7, ERLIN1, ERMP1, EIF4E3, ENTPD4, DHRS11, DUSP18, EPB41L1, DNPH1, DKK3, EFCAB11, EDA, EFEMP2, DGCR2, EML4, ERI1, DENND6B, ELOVL4, DHX35, DNAJC4, DGKD, EPHB6, ECT2, ERCC6L, EDIL3, EHD3, E2F8

Column: 4623107.f1.docx-6-ESM1
Genes (54): FYTTD1, FAM120C, FHIP2A, FOXL1, HYCC2, FUNDC2, FAM229A, FERMT1, FBXO36, EXO1, FOXP2, RUMY1, FAM124A, FSTL5, FOXN2, FUNDC1, FBXO21, TASOR, FAM219A, GABBR2, FZD2, DIPK1A, FAM111A, FURIN, FNIP1, FAM171A2, FER1L6, FLRT2, EEIG2, ETFDH, FRRS1, FAM216A, FGF16, F2RL1, FAM221A, FAM167B, EYA3, CALHM5, FKBP9, FAM120AOS, FAM111B, PIMREG, RUMY2, NIBAN1, PHETA1, FAM185A, TENT5A, SACK1D, FSTL3, EVA1A, FUT8, FAM234B, FOLH1, INKA1

Column: 4623107.f1.docx-6-GABPA
Genes (58): GDAP1, GGACT, GBP4, GLIS3, GPR155, GSDMB, GPR4, GCKR, GINS4, GAS6, GEN1, GALNT12, GTF2F2, HASPIN, GDF3, GALNT15, GTF2H3, GSTCD, GNS, GIPC3, GPR160, GINS2, GGPS1, GPSM1, GSDMC, GUCY1B1, GUCY1A2, GALNS, GINS3, GPAT3, GPR146, GOLPH3L, GPRIN3, GFOD1, GPALPP1, GPAT2, GPR3, GCOM1, GOLIM4, GPR153, GK, GPR176, GBE1, GPSM3, GNPDA1, GABRR2, GRPEL2, GPR137C, GLCCI1, GRIK5, GIMAP4, GINS1, GLO1, GNG11, GAL, GYPC, GEMIN2, GOLT1B

Column: 4623107.f1.docx-7-GZF1
Genes (53): IGF2BP2, HSD3B7, IDS, ITGA11, IL32, INPP4A, HTRA1, IGSF8, IL17RE, H1-0, IL33, IQCB1, ITPRIPL1, IGFBP4, HMG20A, IL33R, HSD17B2, HMGXB4, IMMP2L, IKZF2, HLA-DPA1, IDI1, HDAC11, IPO11, DRC11, ITGBL1, HIC1, HJURP, HPDL, HIVEP2, HES2, INPP5A, KCNC3, HNMT, JADE2, H2BC21, CRPPA, IL16, ITM2A, HTR2B, IPMK, ITGA10, HLA-DPB1, HFE, HDGFL3, ICA1L, IMPG2, INCENP, HS6ST3, HMCN1, KCNAB2, INTS13, IGF2

Column: 4623107.f1.docx-7-KCNN2
Genes (50): KIF13A, KIF3A, LIN54, LEPROT, KLHL2, KIAA0586, CRACDL, KCNN3, KSR2, LANCL3, LCAT, KIF3B, LANCL1, BRD3OS, LAMP3, KIF14, KIF18B, KLF3, KCTD20, C20orf204, LAMA3, KIF26B, KHNYN, LIN7B, LBH, KCTD3, KIF1A, LHFPL6, KHK, LAYN, ELAPOR2, KIF4A, LIMS2, KLHL8, KIF20B, KYNU, KIF19, KREMEN1, KNSTRN, KLF15, LAMTOR3, KRT80, KLF8, LIMCH1, KIAA1614, POGLUT2, KIFC1, KHDC1, LIMD2, AFG1L

Column: 4623107.f1.docx-7-LINC01776
Genes (35): LTB4R, LRIG3, LPXN, LYSMD2, LSM14A, LMLN, LMF1, LNX1, LRRC71, LMO7, LMBR1L, LXN, LITAF, LRRCC1, LTBP2, LTBP3, LYAR, LMTK2, LYVE1, LPP, LPCAT2, LSM6, LYSMD1, LURAP1, LRRC34, LRP4, LYSMD3, LMAN2L, LOXL1, LTB4R2, LSM3, LRRC3, LRP10, LSM5, LRRC8B

Column: 4623107.f1.docx-7-LZTS3
Genes (54): MSR1, SLC68A1, MIGA1, MNS1, MICAL2, MICU2, MROH6, MLF1, MANEAL, MBP, MAN2B2, MATN2, IRAG1, MS4A6A, MMP11, MMP15, MCRIP1, MAP1S, MGAT4B, MGARP, METRN, MAN1B1, MALSU1, MAN1A1, MED28, MAPK8IP1, ME3, MAFB, MIS18BP1, MRPL57, MANEA, MAP1A, MARVELD2, METTL2A, SLC33A2, MAST3, MARK4, MAPK6, MC1R, MEDAG, MGST1, MBNL3, MRM1, MAN2A1, CGAS, MAMLD1, MSX1, MANSC1, MSS51, MT1E, MREG, MSMP, MAP3K21, MMP17

Column: 4623107.f1.docx-7-MTBP
Genes (55): NSMCE4A, NEGR1, NOL11, NMB, NEK7, MTMR9, NEMP1, NUP210, MTFR1, NEIL3, NUF2, NLGN4Y, MYO15B, MTFR2, MTX3, NAALADL1, NUDCD1, NAP1L5, NIN, NID1, NEBL, MTUS1, MYPN, NCEH1, NPTXR, NT5DC2, MYRIP, NHLRC3, NCAM2, NID2, NLGN2, MYO1E, NTSR1, NLRP2, NARS2, NAF1, NECTIN2, NBEA, NDRG3, NOS1AP, NALCN, NOP16, NAB1, NLRP14, NIPAL1, NDN, MYEOV, NRG3, NOL4L, NLRC3, NPTN, MTRF1, NPR2, MTPN, MYO7A

Column: 4623107.f1.docx-7-NUP35
Genes (58): OIP5, PDE4D, PIF1, PCGF3, PHF14, PDLIM1, PECR, PER3, PCNX1, OSBPL6, PDS5A, NXPH3, PARP14, PALM, PCDH19, PGM2L1, PCBD1, PBRM1, PECAM1, OLFML3, PAIP1, PHKA1, PCSK5, PAQR6, PCLO, PAPLN, PAQR4, PCGF5, PCDHGA4, PDGFD, P3H2, PCDH12, PARPBP, OSCP1, PCDH17, PARN, P4HA3, NXPE3, PANX1, PATJ, PAFAH2, PAPPA2, PHF2, OPRL1, PI16, PCK2, PALD1, PANK3, PHTF2, OGFRL1, ORMDL3, PCDHGB5, PAOX, PARD6G, PHF5A, PAQR3, OCIAD2, ODC1

Column: 4623107.f1.docx-7-PIGN
Genes (59): PRIM2, PKD1L1, PLEKHB2, PITHD1, POU4F1, PLEKHO1, PRDM4, PRPF40B, PLLP, PPM1F, PLPP4, POLR3GL, PLEKHA6, PLXND1, POLR1B, PPP1R9A, PITPNC1, PPAT, PLCL1, PIP4K2C, PPP1R16B, PLVAP, PLAT, CAVIN3, PM20D2, POLQ, POC1A, PITPNM1, PLEKHA3, PIGS, PPM1K, PPFIBP2, PLPBP, PLGRKT, PLCD4, PLCB2, PLCD1, PLXNA4, PRKAG2, PPA1, PPP1R12A, PLEKHA7, PLSCR4, PNMA2, POP5, PPM1H, PLCB1, PPP1R3F, PITPNM3, PRCP, PPWD1, PMM1, PLEKHA1, PLAC9, PLEKHA4, PPP3CB, PLS1, PRDM8, PLAG1

Column: 4623107.f1.docx-7-PRR11
Genes (55): REEP6, PRRX1, REEP5, PTPRE, RAD54L, PXMP4, RAB33A, RASGEF1A, RAB3A, PSRC1, PTPN7, RENBP, RASGRP3, RASAL3, REEP3, RAB2B, PRRG1, PTCD3, RAB30, RAB18, PRTFDC1, RAB27B, PRRT3, PRR5, PSPH, RECK, RABEP1, RCAN3, PTPN21, RCN3, RAB38, PTPRS, RAET1E, RALA, RAPGEF4, RC3H2, PXYLP1, PTK7, PURG, RAB27A, RAB36, RARG, RASGRF2, PTPRN2, RBM24, PTGR2, REC8, RDH10, PTPN18, PSMC3IP, RAD51AP1, RAB8B, RCAN2, PTER, RASL11A

Column: 4623107.f1.docx-8-RFC2
Genes (56): RUSC1, SEC24A, SAMD12, RNF138, RNF122, SARM1, RFXAP, RIT1, SCUBE3, SELENBP1, SDC1, RNPEPL1, SDSL, SAMD14, SEC63, RNASET2, RFX7, RMI2, SCARB2, RTN2, S1PR2, RMI1, SAPCD2, ROBO3, SALL2, SASS6, RPL39L, RFX5, SCARF2, RNF144B, SEC13, RNF125, ROBO4, RNF152, RPL22L1, RNASEH2C, ROGDI, SCPEP1, RINL, ROR1, SAP30L, RRP15, SEC22C, RGPD3, SAR1A, SDHAF2, SEL1L3, SCAMP1, RFX2, RNF130, RHBDF1, SDF4, SATB2, RPP25L, SCIN, RGS7BP

Column: 4623107.f1.docx-8-SELENOF
Genes (59): SLCO2A1, SLFN11, SLC9A5, SLCO4A1, SLC17A5, SEPTIN5, SLFN13, SLC29A2, SESN3, SGO2, SLC47A1, SLC7A8, SIDT2, SLC39A11, SLC35G1, SLC27A5, SGO1, SLC12A4, SLC15A4, SHROOM3, SLC22A4, SHISA2, SLC25A19, SEMA3G, SEPTIN10, SH2D4A, SLC15A3, SLC25A21, SFXN1, SELENOM, SLC25A34, SEMA7A, SLC39A6, SLC16A2, SLC9A9, SEMA4B, SLAIN1, SFXN3, SERPIND1, SH3RF1, SLC46A3, SIRPB2, SLC40A1, SLC27A1, SLC44A4, SLC7A14, SLC29A4, SLC25A12, SLC1A1, SLC6A6, SKA3, SLC25A24, SEMA3A, SHCBP1, SLC36A1, SLC16A6, SKA1, SLC38A5, SLC41A2

Column: 4623107.f1.docx-8-SLIT3
Genes (53): STEAP2, ST8SIA4, SOWAHC, SNTB1, SNED1, DENND2B, SMIM10, TAF7L, STYX, SYT17, SULT1E1, STIL, SREK1IP1, SPRY4, SNX5, SNRPG, SULT1B1, SPATA2L, STX11, TAF10, SRBD1, SPC24, SUV39H2, SPOPL, SNRNP27, SQOR, STRIP2, SUN2, SRFBP1, SPAG5, SMIM14, SPATA20, SYNJ2, SYNJ2BP, SPX, SNTA1, SYT1, SWT1, SYNM, SSH2, SPINK5, TADA2B, SNAPC3, TACC3, SORT1, SMIM13, SNX16, SOX18, SNRNP40, SYBU, STYK1, SUCLG2, STK11IP

Column: 4623107.f1.docx-8-TAF8
Genes (59): TMEM65, TMEM50B, TBC1D31, TIE1, TMEM106C, TM6SF1, TET1, TMEM154, TMEM255B, TIGD2, TMEM220, TMEM204, DMAC1, TMEM236, TES, TMCC1, TMEM63B, TMEM171, TIPRL, TCIRG1, TMED10, TESK2, TMEM175, TMA7, CEMIP2, TMEM156, TICRR, TMEM69, TDRD9, TMC6, TMEM86B, TENM3, TMEM26, TMEM200A, TLK2, TGFBR3, TMCO4, TMEM106A, TMX4, TFEC, TCF19, TMEM64, TMTC3, TMEM140, TMEM181, DYNLT2, TEX15, TOMM34, TGFBI, TMEM233, TMEM87B, TMEM184B, TMEM245, TMEM50A, TOP1MT, PGAP6, TIMELESS, TBXA2R, TK2

Column: 4623107.f1.docx-8-TOR1B
Genes (56): VASH2, TUB, TSTD1, TUBGCP4, TP53I13, TRPM4, WDR24, UHMK1, UTP20, VPS9D1, TRIP13, TSPAN15, UBE2D4, VGLL3, UTP18, TYW5, UBTD1, VRK1, TRIQK, UBP1, TTC32, TRPC4, TRAIP, TRPM7, UNC93B1, USB1, GET1, TTPAL, UBXN2B, TRMT10B, UTP23, TRERF1, VSIR, TSPAN12, TROAP, TTBK2, VSIG10L, USF3, TSPAN14, TP53I11, WDR62, WDFY4, UBE2W, TRIM8, TRIM2, TRIB2, EIPR1, WASF1, WDR54, TXLNB, WDR76, TST, TSPAN11, TSPAN6, WHRN, TTC39A

Column: 4623107.f1.docx-8-VWFP1
Genes (49): ZBTB46, ZNF260, XRCC2, ZYG11A, YJEFN3, ZGRF1, ZFHX2, ZNF454, ZCCHC24, ZXDA, ZNF519, ZNF664, ZNF423, ZNF91, ZNF708, ZNF491, ZNF680, ZNF699, XIRP2, YIPF1, ZKSCAN1, YKT6, ZNF503, ZNF704, ZNF25, ZSWIM5, ZC3H12C, ZBTB47, ZC3HAV1L, ZNF300, YPEL2, ZDHHC1, ZNF280C, ZNF620, XRCC3, YAF2, ZNF677, ZNF467, YY2, ZNF589, ZNF268, ZBTB41, ZNF41, ZNF471, ZNF117, ZNF487, XPR1, ZNF92, ZNF365
